Paper: PMC13593517
Source: Rummagene, which extracts columns of genes from supplementary tables. Genes are given as human symbols even where the study used another organism, and not in the table's order.

Column: Table1.xlsx-Table_3-Table_3_The_results_of_MR_analysis_between_keloid_and_91_inflammatory_proteins; Table1.xlsx-Table_5-Table_5_The_results_of_reverse_mendelian_randomization_analyses_between_5_inflammatory_proteins_and_keloid
Genes (5): CCL25, EIF4EBP1, IL17A, PLAU, TNFRSF11B
